Gene lists read by software from the paper's tables and supplementary files (Rummagene). Names were converted to human gene symbols, whatever the organism studied; row order is not kept.

Genes (78): ACTB, ADAM8, AKR1C2, ALDH1A2, ALPP, ASS1, C3, CDCA7, CDH5, CDKN2B, CEACAM6, CFI, CPT1A, CREB5, CXCL8, DLX2, EGR1, FAT2, FGFBP1, FOSB, FST, FZD10, G6PD, GNAO1, GPNMB, HERPUD1, HMCN2, HMGCS1, HPGD, HSPA5, IFIT2, IFIT3, IL17A, IL17RA, IL17RC, INHBA, KLHDC7B, KLK5, KRT13, KRT14, KRT6A, L1CAM, LCN2, LCP1, LFNG, MCM6, MMP13, NCAPD3, OR2I1, PI3, PIK3R3, PLAT, PLIN2, PSAT1, PTPRG, RRM2, S100A8, S100A9, SAA1, SCGB1A1, SEMA5A, SERPINA1, SERPINB7, SIRPA, SLC16A8, SLC34A3, SLIT2, SPRR1B, SQSTM1, STC2, STK10, THBD, TNFRSF25, TRIB3, TRPV1, UHRF1, WARS1, YBX2
Column: 41419_2025_8195_MOESM1_ESM.xlsx-Supplementary_Table_1-1_primers_for_qPRC

Genes (616): ABCC4, ABL1, ABL2, ACKR3, ACSL3, ACSL6, ACSM3, ACVR1, ACVR1B, ACVR2A, AFDN, AFF1, AJUBA, AKAP9, AKT1, AKT3, ALDH2, ALK, ALPK1, AMER1, ANK1, ANKRD11, APC, AR, ARAF, ARHGAP35, ARHGAP5, ARHGEF10, ARHGEF10L, ARHGEF12, ARID1A, ARID1B, ARID2, ARNT, ASXL1, ASXL2, ATF7IP, ATG7, ATM, ATP1A1, ATR, ATRX, AXIN1, AXIN2, B2M, BAP1, BARD1, BAZ1A, BCL10, BCL11A, BCL11B, BCL2, BCL2L12, BCL6, BCL7A, BCL9, BCL9L, BCLAF1, BCOR, BCORL1, BCR, BIRC3, BIRC6, BLM, BMP6, BMPR1A, BRAF, BRCA1, BRCA2, BRD4, BRD7, BTG1, BTG2, BTK, CACNA1D, CADM2, CAMTA1, CANT1, CARD11, CASP8, CASZ1, CBFB, CBL, CBLB, CCDC6, CCND1, CCND2, CCND3, CCNE1, CCR7, CD209, CD274, CD58, CD79B, CDC73, CDH1, CDH10, CDH11, CDK12, CDK4, CDKN1A, CDKN1B, CDKN2A, CDKN2C, CDX2, CEBPA, CHD2, CHD4, CHEK2, CHRDL1, CIC, CIITA, CLIP1, CLTC, CLTCL1, CMTR2, CNOT3, CNOT9, CNTRL, COL1A1, COL2A1, COL6A3, COL6A6, CPEB3, CREBBP, CREM, CRNKL1, CRTC1, CSF1R, CSF3R, CSMD3, CSPG4, CTCF, CTNNA2, CTNNB1, CTNND2, CUL3, CUX1, CXCR4, CYLD, CYP2C8, CYSLTR2, DAXX, DCAF12L2, DCC, DCSTAMP, DDB2, DDR2, DDX3X, DDX6, DGCR8, DHX9, DICER1, DIS3, DNMT3A, DOT1L, DROSHA, DSP, DTX1, DUSP16, EBF1, EFTUD2, EGFR, EGR2, EIF1AX, EIF3E, EIF4A2, ELF3, ELF4, ELL, ELN, EP300, EPAS1, EPHA2, EPHA3, EPHA7, EPS15, ERBB2, ERBB3, ERBB4, ERCC2, ERCC3, ESR1, ESRRA, ETNK1, ETV1, ETV4, ETV5, ETV6, EWSR1, EZH2, FAM135B, FAM174B, FANCC, FANCD2, FANCF, FAS, FAT1, FAT2, FAT3, FAT4, FBLN2, FBN2, FBXO11, FBXW7, FCGBP, FCGR2B, FCRL4, FGD1, FGD5, FGFR1, FGFR2, FGFR3, FGFR4, FH, FHIT, FLCN, FLT3, FLT4, FMN2, FN1, FOXA1, FOXA2, FOXL2, FOXO1, FOXO3, FOXP1, FUBP1, GATA2, GATA3, GLI1, GMPS, GNA11, GNA13, GNAI2, GNAQ, GNAS, GPAA1, GPC5, GRIN2A, GRM3, GTF2I, H3-3A, H3C2, HCAR3, HDAC4, HIP1, HLA-A, HLA-B, HLA-C, HNF1A, HNRNPA2B1, HOXC13, HRAS, HSP90AA1, HSP90AB1, HSPG2, ID3, IDH1, IDH2, IKBKB, IKZF1, IKZF3, IL6ST, IL7R, ING1, INPPL1, IRAK1, IRF1, IRF4, IRS4, ITGAV, JAK1, JAK2, JAK3, JUN, KAT6A, KAT6B, KDM3B, KDM5C, KDM6A, KDR, KDSR, KEAP1, KIF5B, KIT, KLF4, KLF5, KLF6, KLHL6, KMT2A, KMT2B, KMT2C, KMT2D, KMT5A, KNL1, KNSTRN, KRAS, LATS1, LATS2, LDB1, LEF1, LIFR, LPA, LRIG3, LRP1B, LSM14A, LTB, LYN, LZTR1, MACC1, MAF, MAML2, MAP2K1, MAP2K4, MAP2K7, MAP3K1, MAP3K13, MAPK1, MARK2, MAX, MB21D2, MDGA2, MDM2, MDM4, MECOM, MED12, MED23, MEF2B, MEN1, MET, MGA, MIB2, MLLT1, MLLT3, MLLT6, MPL, MSI2, MSN, MTOR, MUC20, MUC6, MYC, MYCN, MYD88, MYEOV, MYH11, MYH9, MYO5A, NBEA, NCAPH, NCOA2, NCOR1, NCOR2, NF1, NF2, NFATC2, NFE2L2, NFIB, NFKB2, NFKBIA, NFKBIE, NIN, NIPBL, NKX2-1, NOTCH1, NOTCH2, NPRL2, NRAS, NRG1, NRK, NSD1, NSD2, NSD3, NT5C3A, NTRK1, NTRK3, NUMA1, NUP214, NUTM1, NUTM2D, NVL, NXF1, P2RY8, PABPC1, PARP4, PAX5, PBRM1, PCBP1, PCM1, PCMTD1, PDCD1LG2, PDE4DIP, PDGFRA, PDGFRB, PEG3, PER1, PER3, PHF6, PICALM, PIK3CA, PIK3CB, PIK3R1, PIM1, PLAG1, PLCG1, PML, PMS2, POLD1, POLE, POLQ, POT1, POU2F2, PPM1D, PPP2R1A, PPP3CA, PPP6C, PRDM1, PRDM16, PRDM2, PREX2, PRKAR1A, PRKCB, PRKCD, PRKD2, PSIP1, PSPC1, PTCH1, PTEN, PTK6, PTMA, PTPN11, PTPN13, PTPN14, PTPN3, PTPN6, PTPRB, PTPRC, PTPRD, PTPRK, PTPRT, PTPRU, PWWP2A, QKI, RAC1, RAD21, RAF1, RANBP2, RAP1GDS1, RASA1, RASA2, RB1, RBFOX1, RBM10, RBM15, RBM38, RBM39, RECQL4, RELA, REST, RET, RGPD3, RGS7, RHOA, RHPN2, RIPK1, RNF213, RNF43, RNF6, ROBO2, ROS1, RPL10, RPL22, RPL5, RPS3A, RPS6KA3, RRAGC, RRAS2, RRN3, RSPO2, RUNX1, RUNX1T1, RXRA, S100A7, SALL4, SAMHD1, SDCBP, SDHA, SETBP1, SETD1B, SETD2, SETDB1, SF3B1, SGK1, SH2B3, SIN3A, SIRPA, SIX1, SLC34A2, SMAD2, SMAD3, SMAD4, SMARCA1, SMARCA2, SMARCA4, SMARCB1, SMARCD1, SMC1A, SMO, SMURF2, SNX29, SOCS1, SOHLH2, SOX17, SOX21, SOX9, SP140, SPEN, SPOP, SRGAP3, SRSF2, STAG2, STAT3, STAT5B, STAT6, STIL, STK11, SUFU, SUSD2, SUZ12, TAF15, TAF1L, TAL1, TAL2, TBL1XR1, TBX3, TCF12, TCF4, TCF7L2, TCL1A, TEC, TENT5C, TERT, TET1, TET2, TFAP4, TFEB, TFG, TFRC, TGFBR1, TGFBR2, TGIF1, TLL1, TMSB4X, TNC, TNFAIP3, TNFRSF14, TOP2A, TP53, TP63, TPR, TRAF3, TRAF7, TRIM24, TRIM33, TRIM49C, TRIP11, TRPM8, TRRAP, TSC1, TSC2, TSHR, U2AF1, U2AF2, UBE2A, UBR5, UBXN11, ULK1, USP13, USP6, USP7, USP8, USP9X, VHL, WAS, WNK2, WT1, XPO1, ZBTB16, ZBTB20, ZBTB48, ZBTB7B, ZCRB1, ZEB1, ZFHX3, ZFP36L1, ZMYM2, ZMYM3, ZNF208, ZNF274, ZNF331, ZNF395, ZNF429, ZNF521, ZNF626, ZNF680, ZNF721, ZNF750, ZNF780A, ZNF799, ZNF814, ZNF90, ZNF93, ZNRF3, ZRSR2, ZXDB
Column: 41419_2025_8195_MOESM1_ESM.xlsx-Supplementary_Table_3-cancer_related_gene_list

Paper: PMC12789681
